Gene lists read by software from the paper's tables and supplementary files (Rummagene). Names were converted to human gene symbols, whatever the organism studied; row order is not kept.

Genes (246): A4GALT, ABCA13, ABL1, ACAN, ACSS3, ADAMTS5, ADPGK, AFF3, AKAP3, AKAP4, AKT1, AKT2, ALK, ANKRD36, APC, ARK2N, ARNT, ARSD, ATM, ATP1A4, ATRNL1, ATRX, AXIN2, BAMBI, BCL11A, BCL11B, BEX1, BEX2, BICD2, BLID, BMI1, BRAF, BTNL8, CACNA1E, CACNA2D4, CAMTA1, CCND2, CD96, CDH17, CDH5, CDKN1B, CDKN1C, CDKN2A, CDKN2B, CHD8, CHD9, CHRNA10, CLGN, CNDP1, COL11A1, CRISPLD2, CRPPA, CSDE1, CSNK2A1, CTCF, CTNNB1, CWH43, DCAF4L2, DCLK2, DCSTAMP, DDO, DDX25, DDX27, DNAH10, DNM2, DST, EBF4, EGFR, ELAVL1, ERCC6L, ETV5, ETV6, EVA1C, F5, FAM171A1, FANCC, FANCD2, FBXW7, FGFR3, FIP1L1, FLT3, FREM2, FRYL, GBP4, GPR160, GRIA1, GRIK4, HES2, HES3, HHEX, HID1, HLA-DRB1, HNRNPCL1, HOPX, HP, HRAS, IKZF1, IL2RG, IL7R, INPP5D, JAK1, JAK2, JAK3, KCNMA1, KDM1B, KDM6A, KIF14, KIF4B, KMT2E, KRAS, KYAT3, LCK, LEF1, LIPA, LMO1, LMO2, LRRIQ1, LYL1, MAML1, MAML2, MAML3, MAP2K4, MED12, MEF2C, MGA, MKRN3, MLLT10, MPDZ, MSH2, MSH6, MTAP, MUC12, MUC3A, MUC6, MYB, MYC, MYF6, MYH14, MYH9, NBEA, NBEAL2, NCOA1, NCOA2, NF1, NFKB1, NHSL1, NKX2-1, NKX3-1, NOTCH1, NOTCH2, NOTCH3, NOTCH4, NR3C1, NRAS, NUMA1, NUP214, NWD2, ODAD2, OLIG2, OR4C3, OR4C5, OR4X2, OR51B2, OR51E2, OR8U1, PAPPA2, PARP1, PAX5, PDGFRA, PHF6, PIAS4, PIK3CA, PIK3CB, PIK3CD, PIK3CG, PMS2, PPIP5K2, PPP3CA, PPP4C, PRKD2, PTCH1, PTEN, PTPN11, PTPN14, PTPN2, PTPN9, PTPRD, RAB11FIP5, RABL6, RALGAPB, RAP1GDS1, RASGRP1, RB1, RET, RGS12, RIPOR2, ROCK2, RPL10, RTL1, RUNX1, SARDH, SDHB, SEPTIN4, SET, SETD2, SGSM2, SH3TC1, SLBP, SLC47A1, SLC4A7, SLFN12L, SMAD3, SP3, SPI1, SPRED2, SPRY3, SPRY4, STAM, STIL, SYK, SYT4, TAL1, TAL2, TAS2R43, TCF7, TDP2, TET2, TET3, TIGIT, TLX1, TLX3, TMTC2, TNFRSF25, TP53, TP53BP1, TRIM60, TYK2, UNC13C, USP7, VPS16, WT1, XPO1, ZBTB1, ZNF502, ZNF676, ZNF717
Column: pmed.1002200.s012.xlsx-254_TES_genes-S3_Table
Caption: additional set of 110 genes that are recurrently mutated in leukemia [24,25] (S1 and **S3**)  Expansion cohort for targeted exome sequencing: additional 69 COALL-97/03 pediatric T-ALL cohort diagnostic samples.(XLSX)  Click here for additional data file

Genes (150): ABCA13, ABL1, ACAN, ADAMTS5, ADPGK, AFF3, AKAP3, AKT1, ALK, ANKRD36, APC, ARNT, ARSD, ATM, ATP1A4, ATRNL1, ATRX, BCL11A, BCL11B, BICD2, CACNA1E, CACNA2D4, CAMTA1, CDH5, CDKN1B, CDKN2A, CDKN2B, CHD8, CHD9, CHRNA10, CLGN, CNDP1, COL11A1, CRISPLD2, CRPPA, CSDE1, CTNNB1, DCAF4L2, DCLK2, DDX25, DNAH10, DNM2, DST, EGFR, ERCC6L, ETV5, ETV6, F5, FAM171A1, FBXW7, FLT3, FREM2, FRYL, GBP4, GRIA1, HID1, HLA-DRB1, HP, IKZF1, IL7R, INPP5D, JAK1, JAK3, KCNMA1, KDM6A, KIF14, KIF4B, KRAS, LCK, LEF1, MAML3, MED12, MGA, MLLT10, MPDZ, MSH2, MSH6, MUC12, MUC6, MYB, MYH14, MYH9, NBEA, NBEAL2, NCOA1, NCOA2, NF1, NHSL1, NOTCH1, NOTCH2, NOTCH3, NOTCH4, NR3C1, NRAS, NUMA1, NUP214, NWD2, ODAD2, OR51E2, PAPPA2, PHF6, PIK3CA, PIK3CG, PMS2, PPIP5K2, PPP3CA, PPP4C, PRKD2, PTCH1, PTEN, PTPN11, PTPN9, PTPRD, RABL6, RALGAPB, RASGRP1, RET, RGS12, RIPOR2, ROCK2, RPL10, RTL1, RUNX1, SARDH, SETD2, SH3TC1, SLC47A1, SLC4A7, SLFN12L, SMAD3, SP3, SPRED2, SPRY4, STAM, STIL, SYK, TCF7, TDP2, TET2, TET3, TLX3, TMTC2, TP53BP1, UNC13C, USP7, VPS16, WT1, XPO1, ZBTB1, ZNF717
Column: pmed.1002200.s012.xlsx-401_mutations-S3_Table; pmed.1002200.s012.xlsx-151_genes-S3_Table

Genes (149): ABCA13, ABL1, ACAN, ADAMTS5, ADPGK, AFF3, AKAP3, AKT1, ALK, ANKRD36, APC, ARNT, ARSD, ATM, ATP1A4, ATRNL1, ATRX, BCL11A, BCL11B, BICD2, CACNA1E, CACNA2D4, CAMTA1, CDH5, CDKN1B, CDKN2A, CDKN2B, CHD8, CHD9, CHRNA10, CLGN, CNDP1, COL11A1, CRISPLD2, CRPPA, CSDE1, CTNNB1, DCAF4L2, DCLK2, DDX25, DNAH10, DNM2, DST, EGFR, ERCC6L, ETV5, ETV6, F5, FAM171A1, FBXW7, FLT3, FREM2, FRYL, GBP4, GRIA1, HID1, HP, IKZF1, IL7R, INPP5D, JAK1, JAK3, KCNMA1, KDM6A, KIF14, KIF4B, KRAS, LCK, LEF1, MAML3, MED12, MGA, MLLT10, MPDZ, MSH2, MSH6, MUC12, MUC6, MYB, MYH14, MYH9, NBEA, NBEAL2, NCOA1, NCOA2, NF1, NHSL1, NOTCH1, NOTCH2, NOTCH3, NOTCH4, NR3C1, NRAS, NUMA1, NUP214, NWD2, ODAD2, OR51E2, PAPPA2, PHF6, PIK3CA, PIK3CG, PMS2, PPIP5K2, PPP3CA, PPP4C, PRKD2, PTCH1, PTEN, PTPN11, PTPN9, PTPRD, RABL6, RALGAPB, RASGRP1, RET, RGS12, RIPOR2, ROCK2, RPL10, RTL1, RUNX1, SARDH, SETD2, SH3TC1, SLC47A1, SLC4A7, SLFN12L, SMAD3, SP3, SPRED2, SPRY4, STAM, STIL, SYK, TCF7, TDP2, TET2, TET3, TLX3, TMTC2, TP53BP1, UNC13C, USP7, VPS16, WT1, XPO1, ZBTB1, ZNF717
Column: pmed.1002200.s012.xlsx-CN_aberrations-S3_Table

Genes (83): ABCA13, ABL1, ADAMTS5, AFF3, AKAP3, ALK, APC, ARNT, ATM, ATP1A4, ATRNL1, ATRX, BCL11B, BICD2, CACNA1E, CACNA2D4, CAMTA1, CDH5, CDKN2A, CHD8, CHD9, CHRNA10, COL11A1, CRISPLD2, CRPPA, CSDE1, CTNNB1, DCLK2, DNM2, EGFR, ETV5, FAM171A1, FLT3, FREM2, FRYL, GBP4, GRIA1, HID1, IKZF1, IL7R, INPP5D, JAK1, JAK3, KDM6A, KRAS, LEF1, MAML3, MED12, MGA, MLLT10, MUC12, MUC6, MYB, MYH9, NCOA1, NCOA2, NOTCH1, NOTCH2, NOTCH4, NR3C1, NRAS, NUMA1, NWD2, ODAD2, PHF6, PIK3CG, PPIP5K2, PRKD2, PTCH1, RALGAPB, RGS12, RIPOR2, RPL10, RUNX1, SARDH, SETD2, SLC47A1, STAM, STIL, SYK, TCF7, TP53BP1, UNC13C
Column: pmed.1002200.s014.xlsx-Sheet1-S5_Table
Caption: drug sensitivity, poor event-free or relapse-free survival, or particular T-ALL subtypes are summarized in **S5 Table**  Association between mutations/aberrations and poor outcome, drug resistance, and T-ALL subtype with nominal p < 0.05 in the cohort of 69 T-ALL patients in the expansion phase.(XLSX)  Click here for additional data file

Genes (5): KMT2A, NKX2-1, TAL1, TLX1, TLX3
Column: pmed.1002200.s011.xlsx-Breakpoints-Unnamed_1
Caption: Sequencing of 13 T-ALL tumor pairs in the discovery cohort (S1 and **S2**)  Discovery cohort of diagnostic–remission samples of 13 pediatric T-ALL patients for whole genome sequencing.(XLSX)  Click here for additional data file

Genes (130): A4GALT, ABCA13, ACAN, ACSS3, ADAMTS5, ADPGK, AKAP3, AKAP4, ANKRD36, ARK2N, ATP1A4, ATRNL1, ATRX, AXIN2, BICD2, BLID, BTNL8, CACNA1E, CACNA2D4, CD96, CDH17, CHD8, CHD9, CHRNA10, CLGN, CNDP1, COL11A1, CRISPLD2, CRPPA, CSDE1, CTCF, CWH43, DCAF4L2, DCLK2, DCSTAMP, DDO, DDX25, DDX27, DNAH10, DNM2, DST, EBF4, ELAVL1, ERCC6L, EVA1C, F5, FBXW7, FRYL, GBP4, GPR160, GRIA1, GRIK4, HID1, HLA-DRB1, HNRNPCL1, HP, IKZF1, IL7R, JAK3, KCNMA1, KDM1B, KDM6A, KIF14, KIF4B, KMT2E, KYAT3, LIPA, LRRIQ1, MED12, MGA, MKRN3, MPDZ, MUC12, MUC3A, MUC6, MYF6, MYH9, NBEA, NBEAL2, NHSL1, NOTCH1, NRAS, NUP214, NWD2, ODAD2, OR4C3, OR4C5, OR4X2, OR51B2, OR51E2, OR8U1, PAPPA2, PARP1, PHF6, PIAS4, PPIP5K2, PPP4C, PRKD2, RAB11FIP5, RABL6, RALGAPB, RGS12, RIPOR2, ROCK2, RPL10, RTL1, SARDH, SEPTIN4, SETD2, SGSM2, SH3TC1, SLBP, SLC47A1, SLFN12L, SP3, STAM, SYT4, TAS2R43, TDP2, TIGIT, TMTC2, TRIM60, UNC13C, USP7, VPS16, WT1, XPO1, ZNF502, ZNF676, ZNF717
Column: pmed.1002200.s011.xlsx-HC_mutations-S2_Table

Genes (260): ADAMTS18, ADGRG1, AHNAK2, AIM2, AJAP1, AKT3, ALMS1, ALPL, ANAPC4, ANKRD17, ANP32A, AP2A2, AP3M2, ARFGAP2, ARHGAP25, ARHGAP27, ARHGEF3, ARL4C, ARSD, BCL9L, BPIFB2, BTN2A1, C17orf58, C1orf167, CAMTA1, CAND1, CCDC141, CCDC88A, CCNB1, CDC27, CDC5L, CDH16, CDH8, CDH9, CDK12, CEP250, CEP290, CES1, CLCN3, CLSPN, CNOT1, CNST, COG8, CPLANE1, CREB5, CREBBP, CSPP1, CTTNBP2, CUL7, CYP2C19, DCTN1, DDX10, DEF6, DMBT1, DNAJC1, DNMT3B, DNTTIP2, DOCK1, DOCK6, EARS2, EIF2B3, ELL, ENTPD1, EPB41L3, EPB41L4B, ERAP2, ERCC4, ERVW-1, FAM13B, FAM171A1, FAM171B, FGFR2, FHIP2B, FLG, FN1, FOS, FREM2, GATA3, GBP7, GIGYF2, GLB1, GMEB1, GOLGA1, GOLGB1, GOPC, GPC2, GRM6, GTF2H4, GTF3C3, GTF3C6, HAVCR1, HDAC3, HDAC4, HERC2, HERPUD2, HK2, HLA-C, HMGA2, HSP90AA1, HSP90B1, IPO8, IQCJ, IREB2, IRX6, ITIH6, ITPKB, KIR2DL1, KLHL17, KMT2A, KMT2C, KRTAP4-2, LMF2, LMOD3, LXN, MAGED1, MARK4, MED15, MED23, METAP1, MIF4GD, MKI67, MRTFB, MTMR10, MUC1, MUC17, MUC2, MYCBP2, MYH14, MYH15, MYT1L, NACA, NDUFS1, NEFH, NF2, NIPBL, NKX2-5, NOP56, NOVA1, NUMA1, OAZ1, OLFM1, OR4M1, OR5H6, OTOGL, OTUD4, PABPC3, PADI2, PARD6G, PAX3, PCDHA10, PCNT, PCSK7, PDGFB, PDXDC1, PHF12, PHF2, PHLPP1, PIK3R4, PKD1, PLCG2, PLIN2, PLIN4, PPP1R16A, PPP3CB, PRDM13, PRDX6, PRRC2C, PTH2, PTPA, PXDNL, RAD54L2, RALGAPA1, RALGDS, RANBP10, RANBP17, RAPGEF2, RAPGEF6, RASA2, RBBP6, RBCK1, RBL2, RECQL5, RGPD3, RICTOR, RIN3, RNPEP, RP1L1, RRBP1, RREB1, RUNDC1, SCN9A, SEL1L, SENP6, SFI1, SFSWAP, SHPRH, SKIC3, SLC25A13, SLC2A1, SLC35G1, SLC39A4, SLC45A4, SLFN13, SMAD4, SMARCA4, SMARCAD1, SMOX, SND1, SNX25, SNX31, SOCS2, SORBS2, SPG11, SPNS1, SPTB, STK3, STK36, STX5, SUFU, SUGP1, SUPT6H, SYNE2, SYVN1, TBC1D2, TCF3, TEKT4, TET1, TEX29, THRAP3, TNFRSF11A, TOP2B, TPR, TRERF1, TRPV1, TSHZ3, TTBK2, TTN, TXNRD1, U2AF2, U2SURP, UBAP1L, UBN1, UCHL5, USP33, USP34, VANGL2, VPS4A, WDFY3, WDR1, WNT6, WRN, ZBTB1, ZDHHC11, ZER1, ZFHX3, ZFYVE26, ZNF285, ZNF57, ZNF574, ZNF98
Column: pmed.1002200.s011.xlsx-LC_mutations-S2_Table

Genes (17): HOXA9, KMT2A, LMO1, LMO2, LMO3, MEF2C, MYB, MYC, NKX2-1, NKX2-2, NKX2-5, SPI1, TAL1, TAL2, TLX1, TLX2, TLX3
Column: pmed.1002200.s015.xlsx-Sheet2-Unnamed_2
Caption: were associated with the ETP-ALL and TLX subtypes (p < 0.001; see S1 and **S6**)  Overview of mutations and aberrations in IL7R signaling pathway genes in 146 pediatric T-ALL patients.(XLSX)  Click here for additional data file

Paper: PMC5172551
